Paper: PMC8218877
Source: Rummagene, which extracts columns of genes from supplementary tables. Genes are given as human symbols even where the study used another organism, and not in the table's order.

Column: Table_8.xlsx-Signature_Genes_of_DCs-Table_S8_List_of_Signature_Genes_Expressed_in_Decidual_DC_Cell_Clusters_Related_to_Figure_6B
Caption: 9 identified 5 subsets which showed distinct gene expression ( Figures 6A, B and **Table S8**)  Click here for additional data file
Genes (461): ACTR2 ACY3 ADAM19 ADGRE5 AKR7A2 ALOX5AP ANAPC11 ANAPC16 ANP32B ANP32E ANXA7 AREG ARL4A ARL6IP1 ATF3 ATOX1 ATP1B3 ATP5IF1 AURKAIP1 AVPI1 AXL BAG3 BAK1 BANF1 BATF3 BAZ1A BCL2A1 BCL2L14 BCL3 BET1 BHLHE40 BID BIRC3 BIRC5 BLVRA BRK1 BTG1 BTG2 BUB3 C12orf75 C1orf162 C1orf54 CA2 CACYBP CADM1 CALM3 CAPG CARD16 CARHSP1 CBX3 CCDC12 CCDC28B CCDC50 CCL19 CCL22 CCNG2 CCNH CCR7 CCT4 CCT5 CD1A CD1C CD1E CD200 CD207 CD274 CD4 CD40 CD48 CD55 CD68 CD80 CD83 CDK1 CEBPB CENPF CENPM CENPW CENPX CERS6 CFLAR CFP CHCHD2 CHMP1B CKS1B CLEC10A CLEC4A CLK1 COPS9 COX5B COXFA4L3 CPNE3 CPVL CREM CRTAP CSF2RB CST7 CSTA CTSC CTSH CXCL16 CYB5A CYRIA DAPP1 DDX24 DDX39A DEK DNAJB1 DNAJB6 DNAJB9 DNASE1L3 DOK2 DUSP2 DUSP4 DUSP5 DUT EBI3 EEF1B2 EFHD2 EIF1B EIF5 EIF5A EIF5B ENO1 EPSTI1 ERCC1 ERICH1 EZR FAM162A FCER1G FDFT1 FIS1 FKBP1B FOS FOSL2 FOXP1 FSCN1 FUCA1 FXYD5 FYTTD1 G0S2 G3BP2 GADD45A GLIPR2 GLUL GNA15 GNAI2 GNG5 GNLY GPR137B GPR157 GPR183 GPX1 GPX4 GRAMD1A GRSF1 GSN GYPC GZMB H1-10 H2AZ1 H2AZ2 H4C3 HAVCR2 HERPUD1 HLA-B HLA-DOB HLA-DQA2 HLA-DQB1 HLA-DQB2 HLA-DRB5 HMGA1 HMGB1 HMGB2 HMGN2 HMGN3 HNRNPAB HNRNPD HNRNPR HNRNPU HOPX HPRT1 HSPA1B HSPA6 ICAM1 IDH2 IDO1 IER5 IFI16 IFI30 IFI6 IFNGR2 IFT25 IGF1 IGFBP7 IGSF6 IL12B IL15 IL18 IL1B IL23A IL2RA IL32 IL4I1 IL7R ILF2 IMPDH2 INSIG1 IRF1 IRF7 ISCU ISG20 ITM2C JAML JCHAIN JUN KDM2B KDM6B KIF2A KLF4 KPNA2 KPNB1 KRAS KRTCAP2 KYNU LAD1 LAMP3 LAMTOR2 LAMTOR5 LDHB LDLRAD4 LGALS3 LGMN LITAF LMNA LPXN LSM3 LSM4 LST1 LTB LY75 LYST LYZ MACROH2A1 MAFF MALT1 MANF MAP2K3 MARCKS MARCKSL1 MELTF MGLL MGST1 MGST3 MKI67 MMP7 MOB3A MREG MRPL33 MRPL51 MRPS21 MTHFD2 MZT2A MZT2B N4BP2L1 N4BP2L2 NABP1 NAMPT NASP NCCRP1 NCOA7 NDUFB4 NDUFS5 NECTIN2 NENF NFKB1 NFKBID NFKBIZ NINJ1 NME1 NMRK1 NONO NR4A2 NR4A3 NRP2 NUB1 NUCKS1 NUDT1 NUSAP1 OAZ2 OPN3 OST4 PA2G4 PAK1 PCLAF PCNA PDE4B PFDN2 PFKFB3 PHLDA2 PIGR PIM2 PIM3 PKIB PLAAT3 PLAC8 PLAUR PLD4 PLEK PLK3 PLSCR1 PNOC POGLUT1 PPA2 PPIF PRMT9 PSAP PSMA4 PSMB2 PSMB8 PSMC3 PTGDS PTPN1 PTRHD1 PTTG1 RAB10 RAB13 RAB20 RAB5A RAB7B RAB8B RAB9A RAC2 RAD21 RALA RALY RAMP1 RAN RANBP1 RANBP2 RASSF4 RASSF5 RBM8A REC8 RELB RELT RFTN1 RGS1 RGS2 RHOF RILPL2 RIPK2 RNF130 RNF181 RRM2 RSRP1 RUBCNL S100A10 S100A4 S100A6 S100B SAMSN1 SCAF11 SCPEP1 SDC4 SEMA7A SERPINB1 SERPINB9 SERPINF2 SF3B6 SH3BGRL3 SIAH2 SINHCAF SIVA1 SLAMF7 SLC16A3 SLC25A33 SLC25A5 SLCO5A1 SLIRP SMAP2 SMC4 SNN SNRNP25 SNRPB SNRPD1 SNRPD3 SPIB SQSTM1 SRGN SRP9 SRSF7 SSB SSU72 STMN1 STX11 SUSD3 SYF2 SYNGR2 TACSTD2 TALDO1 TANK TBC1D4 TBXAS1 TCIRG1 TFPI2 TGIF1 TIMM8B TIMP1 TK1 TMA7 TMEM123 TMEM14B TMEM14C TMEM176A TMEM176B TMEM59 TMSB10 TNF TNFAIP2 TNFAIP8 TNFRSF1A TOMM20 TOP2A TOR3A TRAF1 TRAFD1 TRIP10 TUBA1B TUBA1C TUBA4A TUBB TUBB4B TUBB6 TVP23A TWF2 TXN TYMS TYROBP UBE2C UBE2E2 UBE2S UFC1 UPP1 UQCC2 UQCRH VAMP5 VDAC3 VMO1 VOPP1 VPS29 VPS35 WARS1 XCR1 YPEL5 ZBTB10 ZC3H12A ZC3H15 ZFP36 ZFP36L2 ZNF331

Column: Table_8.xlsx-Signature_Genes_of_DCs-Unnamed_1
Caption: 9 identified 5 subsets which showed distinct gene expression ( Figures 6A, B and **Table S8**)  Click here for additional data file
Genes (461): ACTR2 ACY3 ADAM19 ADGRE5 AKR7A2 ALOX5AP ANAPC11 ANAPC16 ANP32B ANP32E ANXA7 AREG ARL4A ARL6IP1 ATF3 ATOX1 ATP1B3 ATP5IF1 AURKAIP1 AVPI1 AXL BAG3 BAK1 BANF1 BATF3 BAZ1A BCL2A1 BCL2L14 BCL3 BET1 BHLHE40 BID BIRC3 BIRC5 BLVRA BRK1 BTG1 BTG2 BUB3 C12orf75 C1orf162 C1orf54 CA2 CACYBP CADM1 CALM3 CAPG CARD16 CARHSP1 CBX3 CCDC12 CCDC28B CCDC50 CCL19 CCL22 CCNG2 CCNH CCR7 CCT4 CCT5 CD1A CD1C CD1E CD200 CD207 CD274 CD4 CD40 CD48 CD55 CD68 CD80 CD83 CDK1 CEBPB CENPF CENPM CENPW CERS6 CFLAR CFP CHCHD2 CHMP1B CKS1B CLEC10A CLEC4A CLK1 COPS9 COX5B COXFA4L3 CPNE3 CPVL CREM CRTAP CSF2RB CST7 CSTA CTSC CTSH CXCL16 CYB5A CYRIA DAPP1 DDX24 DDX39A DEK DNAJB1 DNAJB6 DNAJB9 DNASE1L3 DOK2 DUSP2 DUSP4 DUSP5 DUT EBI3 EEF1B2 EFHD2 EIF1B EIF5 EIF5A EIF5B ENO1 EPSTI1 ERCC1 ERICH1 EZR FAM162A FCER1G FDFT1 FIS1 FKBP1B FOS FOSL2 FOXP1 FSCN1 FUCA1 FXYD5 FYTTD1 G0S2 G3BP2 GADD45A GLIPR2 GLUL GNA15 GNAI2 GNG5 GNLY GPR137B GPR157 GPR183 GPX1 GPX4 GRAMD1A GRSF1 GSN GYPC GZMB H1-10 H2AZ1 H2AZ2 H4C3 HAVCR2 HERPUD1 HLA-B HLA-DOB HLA-DQA2 HLA-DQB1 HLA-DQB2 HLA-DRB5 HMGA1 HMGB1 HMGB2 HMGN2 HMGN3 HNRNPAB HNRNPD HNRNPR HNRNPU HOPX HPRT1 HSPA1B HSPA6 ICAM1 IDH2 IDO1 IER5 IFI16 IFI30 IFI6 IFNGR2 IFT25 IGF1 IGFBP7 IGSF6 IL12B IL15 IL18 IL1B IL23A IL2RA IL32 IL4I1 IL7R ILF2 IMPDH2 INSIG1 IRF1 IRF7 ISCU ISG20 ITM2C JAML JCHAIN JUN KDM2B KDM6B KIF2A KLF4 KPNA2 KPNB1 KRAS KRTCAP2 KYNU LAD1 LAMP3 LAMTOR2 LAMTOR5 LDHB LDLRAD4 LGALS3 LGMN LITAF LMNA LPXN LSM3 LSM4 LST1 LTB LY75 LYST LYZ MACROH2A1 MAFF MALT1 MANF MAP2K3 MARCKS MARCKSL1 MELTF MGLL MGST1 MGST3 MKI67 MMP7 MOB3A MREG MRPL33 MRPL51 MRPS21 MTHFD2 MZT2A MZT2B N4BP2L1 N4BP2L2 NABP1 NAMPT NASP NCCRP1 NCOA7 NDUFB4 NDUFS5 NECTIN2 NENF NFKB1 NFKBID NFKBIZ NINJ1 NME1 NMRK1 NONO NR4A2 NR4A3 NRP2 NUB1 NUCKS1 NUDT1 NUSAP1 OAZ2 OPN3 OST4 PA2G4 PAK1 PCLAF PCNA PDE4B PFDN2 PFKFB3 PHLDA2 PIGR PIM2 PIM3 PKIB PLAAT3 PLAC8 PLAUR PLD4 PLEK PLK3 PLSCR1 PNOC POGLUT1 PPA2 PPIF PRMT9 PSAP PSMA4 PSMB2 PSMB8 PSMC3 PTGDS PTPN1 PTRHD1 PTTG1 RAB10 RAB13 RAB20 RAB5A RAB7B RAB8B RAB9A RAC2 RAD21 RALA RALY RAMP1 RAN RANBP1 RANBP2 RASSF4 RASSF5 RBM8A REC8 RELB RELT RFTN1 RGS1 RGS2 RHOF RILPL2 RIPK2 RNF130 RNF181 RRM2 RSRP1 RUBCNL S100A10 S100A4 S100A6 S100B SAMSN1 SCAF11 SCPEP1 SDC4 SEMA7A SERPINB1 SERPINB9 SERPINF2 SF3B6 SH3BGRL3 SIAH2 SINHCAF SIVA1 SLAMF7 SLC16A3 SLC25A33 SLC25A5 SLCO5A1 SLIRP SMAP2 SMC4 SNN SNRNP25 SNRPB SNRPD1 SNRPD3 SOD2 SPIB SQSTM1 SRGN SRP9 SRSF7 SSB SSU72 STMN1 STX11 SUSD3 SYF2 SYNGR2 TACSTD2 TALDO1 TANK TBC1D4 TBXAS1 TCIRG1 TFPI2 TGIF1 TIMM8B TIMP1 TK1 TMA7 TMEM123 TMEM14B TMEM14C TMEM176A TMEM176B TMEM59 TMSB10 TNF TNFAIP2 TNFAIP8 TNFRSF1A TOMM20 TOP2A TOR3A TRAF1 TRAFD1 TRIP10 TUBA1B TUBA1C TUBA4A TUBB TUBB4B TUBB6 TVP23A TWF2 TXN TYMS TYROBP UBE2C UBE2E2 UBE2S UFC1 UPP1 UQCC2 UQCRH VAMP5 VDAC3 VMO1 VOPP1 VPS29 VPS35 WARS1 XCR1 YPEL5 ZBTB10 ZC3H12A ZC3H15 ZFP36 ZFP36L2 ZNF331

Column: Table_8.xlsx-Selected_genes-Table_S8_List_of_Selected_Genes_Expressed_in_Decidual_DC_Cell_Clusters_Related_to_Figures_6E_6F_6H; Table_8.xlsx-Selected_genes-Unnamed_1
Caption: 9 identified 5 subsets which showed distinct gene expression ( Figures 6A, B and **Table S8**)  Click here for additional data file
Genes (20): BIRC5 CADM1 CCL19 CCL22 CD1A CENPM CKS1B CLEC4A CLEC9A CPVL FSCN1 GPR183 LAMP3 MKI67 PLAC8 PLD4 RAB9A SERPINF2 STMN1 XCR1

Column: Table_4.xlsx-Selected_genes-Table_S4_List_of_Selected_Highly_Expressed_Chemokines_in_Normal_or_URPL_Decidual_T_cells_related_to_Figure_1G
Caption: maker GZMA, but did not express the inhibitory receptor PDCD1 ( Figure 1G and **Table S4**)  Click here for additional data file
Genes (5): CCL4L2 CCL5 GZMA IL32 PDCD1

Column: Table_4.xlsx-Selected_genes-Unnamed_1
Caption: maker GZMA, but did not express the inhibitory receptor PDCD1 ( Figure 1G and **Table S4**)  Click here for additional data file
Genes (5): CCL4 CCL5 GZMA IL32 PDCD1

Column: Table_6.xlsx-Sheet1-Table_S6_List_of_Signature_Genes_Expressed_in_Macrophages_and_Monocytes_Cell_Clusters_Related_to_Figure_5C
Caption: monocytes, and the other nine clusters of macrophages (Mø) ( Figures 5B, C and **Table S6**)  Click here for additional data file
Genes (167): A2M ABL2 ACP5 ADM AKR1B1 ANXA2 AREG ATP5IF1 ATP5MC3 ATP6V0B BCL2A1 BLVRB BNIP3 C1QA C1QB C1QC C3 C3AR1 CALM3 CAPG CAPZB CCL3 CCL3L3 CCL4L2 CCL5 CD3D CD3E CD52 CD7 CD81 CD83 CDC42 CDK1 CEBPD CENPF CFD CKS1B CMC1 COXFA4L3 CRIP1 CST7 CSTB CTSK CTSW CXCL8 DAB2 DNAJA4 DRAM2 DUT EGR1 EIF5A ENO1 EREG F13A1 FABP5 FBP1 FCGR3A FCN1 FN1 FOSB G0S2 GLA GNLY GPNMB GPR183 GPR34 GYPC GZMA GZMB H2AZ1 H4C3 HES1 HLA-DMB HLA-DPB1 HLA-DQA1 HLA-DQA2 HLA-DQB1 HLA-DRB1 HMGB1 HMGB2 HMGN2 HSPA1A HSPH1 ID3 IER5 IFI44L IFI6 IL10 IL1B IL1RN IL32 ISG15 JUND KCTD12 KDM6B KLF2 KLRB1 KPNA2 LAPTM5 LGALS1 LGALS3 LGMN LIPA LPAR6 LTC4S MAF MAFF MARCO MGST3 MICOS10 MMP9 MRC1 MT1G NCOR2 NDUFS5 NEU1 NKG7 NUCKS1 NUPR1 NUSAP1 OLFML3 P4HA1 PARK7 PCLAF PKM PLAU PLAUR PLTP PMAIP1 PTTG1 RAB20 RALA RNASE1 RPS8 S100A10 S100A4 S100A6 S100A8 S100A9 SDF2L1 SDS SELENOP SLC40A1 SLCO2B1 SMC4 SNX6 SPP1 STAB1 STMN1 STXBP2 TIMP1 TMEM50A TMEM59 TOP2A TREM1 TTYH3 TUBA1B TUBB TXNIP UBE2C UQCRH VCAN VSIG4 VSIR XCL1 XCL2 YBX1

Column: Table_2.xls-Signature_Genes_Expressed-Table_S2_List_of_Signature_Genes_Expressed_in_Cell_Clusters_Related_to_Figure_1C
Caption: their feature genes and literature evidence ( Figures 1B , C and S1C , **Table S2**)  Click here for additional data file
Genes (62): C1QA CCL20 CCL3 CCL5 CD3D CD7 CD74 CD79A CD79B CD8A CHST12 CLU CPA3 CPVL CTSG CTSW CXCL2 CXCL3 EGR2 EREG FBP1 FCGR3A FOLR2 GATA2 GNLY GZMB GZMK HAMP HDC HLA-DPB1 HLA-DQA1 HLA-DQB1 HLA-DRA ICOS IFNG IL1B IL2RB KIR2DL3 KLF2 KLRC1 LCK LGALS2 LMNA MARCO MS4A1 MS4A2 MS4A7 NCOR2 OLR1 PLTP PPT1 S100A8 SELENOP TESC TIMP1 TMIGD2 TNFRSF18 TPSAB1 VSIG4 VWA5A XCL1 XCL2

Column: Table_7.xlsx-Figures_5D_5E_5F-Table_S7-1_List_of_Selected_Signature_Genes_Expressed_in_Monocytes_and_Macrophage_Cell_Clusters_Related_to_Figures_5D_5E_5F; Table_7.xlsx-Figures_5D_5E_5F-Unnamed_1
Caption: classical monocyte-associated gene FCN1 and pro-inflammatory IL1B, TIMP1, TREM1 genes ( Figure 5D and **Table S7**)  Click here for additional data file
Genes (12): C1QC CD163 CD68 EREG FCN1 IL1B MRC1 S100A8 S100A9 TIMP1 TREM1 VCAN

Column: Table_7.xlsx-Figure_5G-Table_S7-2_List_of_Marker_Genes_of_M1_and_M2_Macrophages_Related_to_Figure_5G; Table_7.xlsx-Figure_5G-Unnamed_1
Caption: classical monocyte-associated gene FCN1 and pro-inflammatory IL1B, TIMP1, TREM1 genes ( Figure 5D and **Table S7**)  Click here for additional data file
Genes (40): AIF1 APOL3 CCL13 CCL19 CCL2 CCL3 CCL4 CCR7 CD180 CD209 CD4 CD40 CD68 CD80 CLEC4A CLEC7A CXCL10 CXCL12 CXCL9 EBI3 F13A1 IDO1 IGF1 IGSF21 IL10 IL1B IL6 IRF8 LAMP3 LY86 MS4A6A MS4A7 NCF2 NPL P2RY13 PLTP RSAD2 SLC2A6 TNF TREM2

Column: Table_5.xlsx-Selected_genes-Table_S5_List_of_Selected_Highly_Expressed_genes_in_URPL_Macrophages_Related_to_Figures_1H_1I
Caption: CD16, and LY6E, and slightly upregulated expression of PLTP, SPP1 ( Figure 1H and **Table S5**)  Click here for additional data file
Genes (10): CCL2 CCL3 CCL4 CXCL2 CXCL8 FCGR3A HLA-DQA2 LY6E PLTP SPP1

Column: Table_5.xlsx-Selected_genes-Unnamed_1
Caption: CD16, and LY6E, and slightly upregulated expression of PLTP, SPP1 ( Figure 1H and **Table S5**)  Click here for additional data file
Genes (9): CCL2 CCL3 CCL4 CXCL2 CXCL8 HLA-DQA2 LY6E PLTP SPP1

Column: Table_3.xls-Selected_genes-Table_S3_List_of_Selected_Differentially_Expressed_Genes_in_URPL_dNK_cells_related_to_Figure_1E_1F; Table_3.xls-Selected_genes-Unnamed_1
Caption: the EGF receptor, KRT81, XCL2 (chemokine for lymphocytes), and IGFBP2 ( Figure 1E and **Table S3**)  Click here for additional data file
Genes (10): AREG CD59 CSF1 ENTPD1 IGFBP2 KIR2DL3 KRT81 SPINK2 XCL2 ZNF683
